Source: Rummagene, which extracts columns of genes from supplementary tables. Genes are given as human symbols even where the study used another organism, and not in the table's order.

Genes (100): ABCE1, ACAA2, ACO2, ACTB, ACTR1A, ACTR2, AGPS, AK1, ALDH18A1, ALDH9A1, AP2M1, APEX1, ARPC2, ATP1A1, ATP1A2, CCT4, CCT8, CLTC, CMPK1, COL6A1, COPS4, CPOX, CSRP1, CTPS1, DCTN1, DHX9, EIF4A1, EIF4A2, EIF5A, ENAH, EPRS1, ERO1A, ETFB, EZR, FARSB, FDXR, FHL2, FKBP1A, FKBP4, GLUD1, GNAI2, H6PD, HK1, HK2, HMGB1, HNRNPA1, HNRNPK, HSPA2, HSPA8, HSPD1, HYOU1, IMPDH2, IQGAP1, ITGA1, ITGB1, KRT9, LGALS3, LONP1, MSN, MX1, MYO6, NIBAN1, NPLOC4, NSF, PA2G4, PEPD, PHB2, PHGDH, PITPNB, PPIB, PSMA1, PSMA7, PSMC1, PSMD2, PSMD3, PYGL, RAB1A, RAI14, RPL6, RPLP2, RPN1, RPS2, SARS1, SEPTIN9, SERPINH1, SLC3A2, STIP1, STOM, TNC, TNPO1, TPM1, TUBA1A, TUBB3, TUBB6, VIM, VPS26A, WASHC5, YARS1, YWHAB, YWHAQ
Column: ACEL-24-e70138-s001.pdf-2-Unnamed_1

Paper: PMC12419835
